Source: Rummagene, which extracts columns of genes from supplementary tables. Genes are given as human symbols even where the study used another organism, and not in the table's order.

Genes (43): ADRB2, APOBEC3C, ARF6, ATP9A, CA4, CD300A, CHST15, DDA1, DECR2, DEGS1, ENPP2, FAM219A, FBN1, FERMT3, FLNA, GDF7, GIMAP2, HAS1, HTRA4, IER2, KCNC3, KCNC4, LYPD8, MAPKBP1, ORAI1, PFKP, PGM1, PLEKHF1, PLPBP, POLA2, PRSS57, PTGR3, PYGB, RAP1GAP2, RILP, SLC2A5, THAP10, TMEM181, UBE2E3, VPS37C, ZDHHC24, ZNF608, ZNF683
Column: 41514_2024_158_MOESM4_ESM.xlsx-Fig_3a_b-Unnamed_29

Genes (67): ACSL1, ANXA2, B2M, BCL2A1, BLK, C5AR1, CAMP, CCR1, CD14, CD19, CD22, CD52, CD79A, CD79B, CD8A, CSF3R, CTSC, CTSS, DAPK1, DHRS9, DYSF, FCHSD2, FCRL1, FCRLA, FGR, FOS, FTH1, GLUL, GPX1, GRN, HCK, HCST, HOPX, ID2, IDO1, IFI30, IL7R, IMPA2, ITGAX, JUNB, LEF1, LGALS3, LYZ, MS4A1, NKG7, PAX5, PYCARD, RALGPS2, RAP1GAP2, RPS28, S100A9, SAT1, SERPINB1, SGK1, SH3BGRL, SLC11A1, SLC31A2, SOD2, SP140, SPI1, SWAP70, TCF4, TIMP1, TLR4, TSPAN33, TSPO, VCAN
Column: 41514_2024_158_MOESM4_ESM.xlsx-Fig_3c-Unnamed_3; 41514_2024_158_MOESM4_ESM.xlsx-Fig_3c-Unnamed_13

Genes (60): AKT3, ANXA2, BANK1, BMP2, CCL3, CCL5, CCND1, CCR2, CCR5, CCR7, CD19, CD22, CD244, CD28, CD40, CD72, CD79A, CD79B, CD80, CD8A, CDK2, CXCR5, ERBB2, ESR1, FASLG, FCER2, FCRL2, FCRLA, FOXO1, GRIA1, GZMB, IFNG, IL18, IL7R, IRF4, IRS1, ITGAL, ITGAX, ITPR1, KLHL14, KLRK1, LAG3, LEF1, LGALS3, MET, MYC, NIBAN3, PAX5, PDCD4, PRF1, SIRT1, STX1A, SWAP70, TBX21, TCF3, TNFRSF4, TP53BP1, TRRAP, VAV2, ZEB1
Column: 41514_2024_158_MOESM5_ESM.xlsx-Fig_4a-Unnamed_0

Genes (23): AKT3, BCL11B, CCND1, CCR7, CD28, CD79A, CD79B, EBF1, ERBB2, ESR1, FAS, FOXO1, IFNG, IL7R, IRF4, IRS1, LEF1, MYC, PAX5, PRF1, SIRT1, TCF3, ZEB1
Column: 41514_2024_158_MOESM5_ESM.xlsx-Fig_4b-Unnamed_0

Genes (140): ACVR2A, AFF3, AKT3, AMER1, ARHGAP5, ARID1B, ATIC, ATM, ATR, B2M, BCL11A, BCL11B, BCL3, BCL7A, BCL9, BCL9L, BCR, BHLHE40, BIRC3, BLK, BUB3, CARD11, CCNA2, CCND1, CCR7, CD28, CD79A, CD79B, CDK18, CDKN2B, CEBPA, CETP, CHEK1, CHST11, CREB3L2, CRTC3, CSF3R, DBN1, DDIT3, DHX9, DNMT3A, EBF1, ELK4, EPS15, ERBB2, ERBB3, ERC1, ESR1, FAS, FBLN2, FCGR2B, FOS, FOXO1, FUBP1, G6PD, GATA2, GCLM, GDF11, GPHN, GPX1, GRN, H3-3A, HDAC4, HERPUD1, HSPA5, HSPD1, ID3, IFNG, IGF2BP2, IGFBP2, IL6, IL6ST, IL7, IL7R, ING1, IRF4, IRS1, ITPKB, KDM5B, KEAP1, KIAA1549, KLF6, LCP1, LEF1, LGALS3, LIMA1, MAF, MALT1, MAP3K6, MAPK3, MAPT, MATK, MET, MLLT3, MMP9, MSN, MSRA, MXI1, MYC, MYD88, NBEA, NGFR, NOG, NTN4, PARP1, PATZ1, PAX5, PICALM, PIK3R5, PLAG1, PNPT1, POU2AF1, PRDM1, PRF1, PRPF40B, PTGS2, RAC1, RARA, RBM15, RHOH, RMI2, SDHB, SGK1, SIRT1, SLC16A7, SNX29, SOCS2, SOD2, TCF12, TCF3, TCL1A, TFAP4, TFE3, TOP2B, TP53, TP53BP1, TP73, TPM4, TRRAP, ZEB1
Column: 41514_2024_158_MOESM5_ESM.xlsx-Fig_4c-Unnamed_0

Genes (426): ACSL6, ADAMTS4, ADAMTSL4, ADAP2, ADD2, ADGRE1, ADGRG6, ADIPOR1, ADORA2B, AFAP1L2, AHSP, AIF1, ALDH1A1, ALDH1A2, ALDH1A3, ALPL, ANK1, ANKRD22, ANKRD6, APCDD1, APOBEC3B, AQP1, ARL4A, ARPC3, ATP5F1E, ATP6V1D, ATP8B4, AVPR2, AZU1, BCL2A1, BCL2L1, BEST1, BLVRB, BMP1, BNIP3L, BPGM, C1QL3, C5, CA1, CA2, CABLES1, CALM2, CASP1, CAV2, CAVIN1, CAVIN3, CC2D2B, CCDC24, CCL3, CCRL2, CD177, CD1B, CD244, CD274, CD300E, CD300LG, CD36, CD52, CD59, CD5L, CDKN2A, CEACAM6, CELSR1, CENPU, CENPV, CFH, CHST3, CHST9, CHSY3, CIAO2A, CIMAP1B, CLEC10A, CLEC12A, CLEC2B, CLEC4A, CLEC4D, CLEC4E, CLEC7A, CLIC2, CLIC5, CLSTN3, CMA1, CNGA4, CNIH3, COL9A2, CPED1, CR1L, CREG1, CRISP3, CSF1, CSGALNACT1, CST7, CSTA, CTSG, CTSL, CTTNBP2, CX3CR1, CXCL10, CXCL16, CXCL8, CXCL9, CXCR1, DAB1, DAB2, DAPK1, DCANP1, DDAH1, DDX60, DDX60L, DENND2A, DENND2B, DHRS9, DMRTA1, DMTN, DNAI2, DNAI3, DOCK3, DYNC2LI1, DYSF, E2F2, ECHDC3, EHHADH, ELANE, EPB41L4A, EPHA4, EPHB4, EPN2, EPSTI1, ERBB3, ETV7, EVI2A, FAM20A, FANCL, FAS, FASLG, FAXDC2, FBXO7, FCN1, FECH, FGF18, FGFBP2, FIBCD1, FMO5, FN3K, FOLR2, FOS, FPR2, FRMD4A, FSCN1, FSIP1, GABRA5, GALNT3, GAPDHS, GAS6, GATA1, GBP2, GCNT3, GFOD1, GFOD2, GK, GLRX5, GMPR, GNLY, GPNMB, GPR141, GPR153, GPR88, GPRC5B, GPRIN2, GPT2, GPX1, GRIN2A, GYPA, GZMA, GZMB, GZMH, GZMK, HAAO, HDAC11, HDC, HEMGN, HERC5, HES1, HOPX, HSBP1, HYAL3, ICAM4, IDO1, IDO2, IFIT1B, IFIT2, IFIT3, IFIT5, IFNGR1, IFRD2, IGF2BP1, IGF2BP2, IGFBP4, IGFBP7, IL12RB2, IL18, IL1B, IL1RAP, IL1RN, IL27, IMPA2, IRF7, ISCA1, ISG15, ITGAX, ITLN1, JAKMIP2, KANK2, KANK3, KCNIP3, KCNJ2, KEL, KIF21A, KLF1, KLHDC8A, KLRD1, KLRF1, LACC1, LAMA3, LAMB2, LCN2, LILRB4, LONRF3, LRRCC1, LTF, LXN, LY86, LYZ, MAG, MAGI1, MAMLD1, MARCKS, MATK, MB21D2, MDGA1, MED12L, MIMS2, MKS1, MMP8, MPEG1, MPO, MPP2, MPST, MRAS, MRPL33, MSH5, MX2, MXI1, MYL4, MYO5B, NAP1L5, NCAM1, NCAM2, NCR1, NDUFS4, NEBL, NECTIN2, NEO1, NFIA, NFIL3, NIT2, NKG7, NLRP6, NMI, NMUR1, NOSTRIN, NPAS2, NRP2, NTN4, OAS1, OAS3, OGDHL, OLFM4, OLR1, OPLAH, OSM, P2RY13, PALLD, PAPSS2, PAQR9, PARD6G, PARP9, PCDH1, PCOLCE2, PCSK1N, PDCD5, PDGFA, PHOSPHO1, PHYHIP, PLA2G2D, PLA2G4A, PNLIPRP1, PNMT, POC1B, PPP2R2B, PRDX2, PRF1, PRTN3, PSMA3, PSMD9, PTGDR, PTGR1, PTGS2, PTS, PTX3, RAB13, RAB3IL1, RANBP10, RAP2A, RBX1, RGL1, RGS1, RGS16, RGS18, RGS2, RGS9, RHOBTB3, RNF152, RPL26, RPL7, RPS3A, RUFY4, RUNDC3A, RXRG, S100A8, S1PR5, SAMSN1, SAPCD1, SCIMP, SCIN, SDR9C7, SELP, SEMA3G, SEMA4C, SERPINA3, SERPINA5, SERPINB1, SERPINB6, SERPINC1, SGCB, SGCE, SGK1, SH2D1B, SH3RF2, SHROOM4, SIGLEC1, SLAMF8, SLC13A4, SLC16A1, SLC18B1, SLC22A4, SLC24A4, SLC25A39, SLC26A8, SLC31A2, SLC40A1, SLC4A1, SLC6A9, SLITRK5, SNCA, SNX18, SOCS3, SOD2, SOX6, SPATA9, SPHK1, SPRY2, SPTA1, SPTB, SPTBN4, SRCIN1, STEAP4, STOM, SULF2, SVBP, SYCE2, SYTL2, TBX21, TEK, TENM2, TENM3, TENT5B, TENT5C, TESC, TFR2, TGFBI, TIFAB, TIPE3, TKTL1, TLR1, TLR5, TLR6, TMCC2, TMEM171, TMOD1, TNFAIP2, TNFRSF11A, TNFRSF8, TNFSF13B, TNNI3, TPK1, TPT1, TRHDE, TRIM10, TRIM58, TSKU, TSPAN8, TSPO2, TTC39A, TUBB2A, TUBB6, TXN, TYMP, UBQLN3, VASH1, VCAN, WASF3, WT1, XAF1, XRCC4, ZCCHC24
Column: 41514_2024_158_MOESM7_ESM.xlsx-MCC_score-Unnamed_0

Genes (129): ACACB, ACTC1, ADA, ADARB1, ADCY10, ADCY3, AIPL1, ANK3, APOD, ARHGEF4, ARVCF, ATP6V1C2, ATRNL1, BACE1, BCL7A, BDKRB2, BRSK1, CABP4, CACNB4, CADM4, CAP2, CASTOR2, CCR9, CD22, CD24, CD40, CD72, CD79A, CD79B, CDO1, CDON, CELF5, CFAP44, CHIT1, CMYA5, CNN3, COBLL1, COL1A1, COL3A1, CRB2, CSMD1, CXCR5, DENND11, DLL1, DRC1, DSCAML1, DSG2, DST, EBF1, EIPR1, ELAPOR1, ELFN2, EPHA1, ERBB2, EVPL, EXOC3L2, FCER2, FCRL2, FCRLA, GABRG3, GAS1, GDF7, GFRAL, GPR83, GRIA1, HPCAL4, IGFBP2, IGLL5, IGSF9B, IL20RB, IL6, JUP, KBTBD12, KCNA2, KCNG2, KCNG3, KLHL14, LAMB1, LTBP2, MB, MELTF, MICAL3, MYBPC2, MYO18B, MYPN, NHERF2, NIBAN3, NQO1, OPRK1, PACSIN3, PAX5, PDE3A, PDE9A, PNOC, PPM1L, PTCH2, PTPRF, PTPRM, RAB30, RASSF6, RBFOX2, REP15, RHBDL3, RHOBTB1, RTN4RL2, SCAMP5, SCUBE1, SH3RF3, SHF, SIRT5, SOX4, STX1A, SULT4A1, SV2A, SYTL4, TACSTD2, TANC1, TCL1A, TNFRSF13C, TNNC2, TP63, TTC22, TTN, TUB, VAV2, WDR90, XCR1, ZNF175, ZNF594
Column: 41514_2024_158_MOESM7_ESM.xlsx-MCC_score-Unnamed_2

Genes (74): ACTN3, AICDA, ANG, ANK3, APOD, APOL1, ATRNL1, CA4, CCR3, CCR8, CCR9, CD300A, CDH2, CDKN1C, CLEC12A, CLEC12B, CLEC1A, CST7, CTSW, DAB2, DLGAP3, DNAJC18, DPYSL3, FAM217A, FRMPD3, GDF7, GFI1, GRIA1, GZMH, HAS3, HSPA6, HTRA4, IL18, INA, JAKMIP2, KCNC3, KCNC4, KLRD1, KLRK1, LAG3, LIMA1, LRP8, LTBP2, MAMLD1, MYRF, NCR3LG1, NDNF, NEXN, NKG7, PARD3, PGM5, PIK3R3, PLD6, PPM1L, PPP1R9A, PPP2R2B, PRIMA1, PTPRO, RNASE4, SLAMF7, SLC2A5, SLITRK5, TBX21, TCF7L1, TDRD6, TIGD3, TIGIT, TMEM119, TRIP10, TUB, WNT10A, WWC1, ZFYVE28, ZP3
Column: 41514_2024_158_MOESM7_ESM.xlsx-MCC_score-Unnamed_4

Genes (125): ADAM22, ADAMTS17, ADGRA1, ADGRF3, ADRA2A, ALDH1A2, ANKRD9, APBA2, ARL9, ASNS, AURKC, AXL, CACNA1H, CAND2, CARMIL1, CCND1, CD1B, CD248, CD33, CD7, CDH17, CHST13, CHST3, CLHC1, CMPK2, CNKSR1, COL11A2, COL27A1, COL5A1, COL9A3, CPM, CSPG5, DACT1, DDAH1, DDX60, DIP2C, EIF2AK2, ENOSF1, ENTREP2, EPSTI1, ERBB3, ETNK2, FBXL16, FGF23, FHL1, FSCN2, FSTL1, GAPDHS, GFAP, GNB3, GPC2, GPER1, GRIN1, GUCA1B, HASPIN, HERC5, HERC6, HID1, HTR3A, IFI44, IFI44L, IFI6, IFIT2, IFIT3, IFIT5, ISG15, ITGA6, KCNA5, KIAA1549, KIF1A, LAMA4, LDLRAP1, LTBP3, MCC, MED12L, MME, MX1, MX2, MYOM1, NOG, NTRK1, NWD1, OAS1, OAS2, OAS3, OASL, OTOG, PALMD, PDE9A, PHGDH, PIANP, PKP2, PLEKHA6, PLK2, PLPPR4, PLPPR5, PLXNB1, PRRT1, PTK7, PTPRT, RAMP1, RASL11B, RHBDL3, RNF213, RSAD2, SHISA2, SIGLEC1, SNED1, SOX13, SOX4, SPEG, TBXA2R, TCEA3, TCEAL1, TECTA, TNNT3, TPK1, TRPV1, USH1C, WT1, XAF1, ZKSCAN7, ZNF469, ZNF618, ZSCAN12
Column: 41514_2024_158_MOESM7_ESM.xlsx-MCC_score-Unnamed_6

Genes (73): ABCB11, ABHD1, ACTA2, ADAM22, ADAMTS17, ADAMTSL5, AR, ATP7B, BMP1, C3AR1, CABLES1, CADM4, CARMIL1, CCR1, CD1B, CD93, CDCP1, CDH23, CLEC4D, CLSTN3, CLTCL1, CPM, DNAH7, DNAH8, DRC1, EFNA5, EPHB6, ERBB3, ETNK2, FPR2, FSCN1, FSCN2, GPT2, GUCA1B, GUCY2C, HHAT, HPCAL4, ITLN1, JMJD7, KCNA5, KCNG1, KY, LOXL1, LTB4R, MICAL2, MME, MPZL2, MYH14, NAV3, PADI4, PAK3, PALLD, PANX2, PLA2G4B, PRRT3, PTCH1, PTK7, PTPRT, PYGL, RETNLB, RIPK4, RORC, S100A9, SLC36A4, SLC6A13, SOX13, SPON2, TMEM213, TMEM45A, TNS2, TUBB2A, UNC45B, WNT5A
Column: 41514_2024_158_MOESM7_ESM.xlsx-MCC_score-Unnamed_8

Genes (61): AK7, ANKRD26, BAG2, BANK1, BCL7A, BOC, CALY, CCNE2, CD22, CDH2, CPVL, CTNNAL1, CTTNBP2, DENND2B, DENND5B, DEPDC7, DLGAP5, DMD, DRD1, ECT2, EDN1, FAM81A, FBLN2, FCER2, FCRL2, FCRLA, FKBP4, FOXC1, FSIP1, GLRB, GRIA1, HSPA6, HTR1F, IGFBP7, IL6, KCNMA1, LHFPL1, LIMA1, MAPK12, MFGE8, MS4A1, MYO5C, NEXN, NID1, PPFIA2, PPM1L, PTPRG, RIDA, RTL4, S100A1, SAG, SH2D1B, SLITRK5, STAP1, TCL1A, TEAD1, TIMD4, TMOD1, TTN, TUB, WWC1
Column: 41514_2024_158_MOESM7_ESM.xlsx-MCC_score-Unnamed_10

Genes (181): ACOT11, ACTN3, ADGRG1, AHNAK, AKR1C3, ANXA2, APOBEC3F, APOL1, APOL2, ARHGAP25, ATP1B3, ATP2B4, BHLHE40, C3AR1, CALHM2, CAPN2, CARMIL3, CCDC149, CCL3, CCL5, CCR2, CCR5, CD244, CD58, CD80, CD8A, CDH22, CDYL2, CGREF1, CHSY3, CLCF1, CLEC12A, CLEC4A, CLEC4E, CLIC5, CMA1, COPG1, CPSF3, CRAT, CSF1, CST7, CTSA, CTSC, CX3CR1, DDAH2, DDIT3, DHRS4L2, DHRS9, DNAH7, DNAI3, EHHADH, ENPP4, F2R, FAS, FASLG, FGFBP2, FLOT1, FRMD4B, FRMPD3, FUCA1, GAB3, GABRA5, GADD45B, GALNT3, GCLM, GDE1, GFI1, GLIPR1, GPR153, GPRC5B, GSDMD, GZMB, GZMH, HCST, HEXB, HMGCL, HPSE, ID2, IFNG, IL12RB1, IL18, ITGAL, ITGAX, JAKMIP1, JAKMIP2, KCNAB2, KCTD17, KLRD1, KLRG1, KLRK1, LAG3, LANCL3, LGALS1, LGALS3, LLGL2, MAF, MAMLD1, MAP3K6, MAPT, MATK, MCOLN2, MICAL2, MYRF, NAAA, NAGLU, NAPRT, NCR3LG1, NKG7, NMUR1, NPEPL1, NRBP2, NTN4, NTNG2, NUDT18, OSGIN1, OSR2, PARP3, PEG10, PGM5, PIK3R3, PLEKHA5, PNP, POLD4, PPP2R2B, PRDM1, PRELID1, PRF1, PSMD13, PSMD7, PTPN22, PUDP, PYCARD, RGS3, RGS9, RHOC, RHOU, RIPK3, S100A10, S100A4, SDHB, SEMA3G, SERPINA1, SERPINB9, SFXN3, SGCB, SGCE, SGSH, SH2D2A, SH3RF2, SLAMF6, SLAMF7, SLC66A3, SLCO3A1, SMIM3, SNTB1, SOCS2, SPTBN4, SQOR, ST8SIA1, STOM, SYT11, SYTL2, TBX21, TCTA, TIGIT, TIMP1, TMC7, TMEM106A, TNFRSF1B, TNFRSF4, TNFRSF8, TPM4, TPST2, TRAF1, TSPAN17, TSPAN2, TSPAN32, USP28, ZBP1, ZEB2, ZFYVE28
Column: 41514_2024_158_MOESM7_ESM.xlsx-MCC_score-Unnamed_12

Genes (379): ABO, ACTN1, ACVR2A, ADAMTS10, ADAMTS17, ADAMTS6, ADARB1, ADGRL1, AEBP1, AEN, AFF3, AIG1, AKAP1, AKT3, ALDH5A1, ALDH8A1, ALDOC, ALG13, AMER1, AMIGO1, AMMECR1, AMPD3, AMT, AMZ1, ANAPC1, ANKRD35, ANO9, ARFGEF2, ARHGEF16, ARHGEF4, ARID1B, ARMCX1, ARMCX4, ASNS, ATF7IP2, ATP6V0E2, AUTS2, B3GALNT2, B4GALNT3, BCL11A, BCL11B, BCL9, BCL9L, BCR, BHLHA15, BLK, BLNK, BMP2, BNIP3, BTLA, BUB3, C2CD2, C2CD4C, CACNA1H, CALD1, CALY, CAMK2D, CAMK4, CARMIL2, CASD1, CBX2, CCDC14, CCDC77, CCND1, CCNJ, CCR7, CD248, CD28, CD38, CD7, CDC45, CDCA7L, CDIP1, CDK18, CDK2, CDK5R1, CDON, CGNL1, CHD3, CHD6, CLDN12, CLHC1, CMYA5, CNKSR1, CNN3, COL9A3, CORIN, CSPG5, CTC1, CUL7, CXXC5, DBN1, DCBLD2, DENND2D, DGKA, DNM3, DNMT3A, DNMT3B, DOCK1, EBF1, EDAR, EEA1, EEIG1, ELFN2, ELK4, ENO2, EPHX1, EPM2A, ESR1, EVA1C, EVPL, EXPH5, FAM234B, FBXO34, FCHSD2, FCMR, FMNL3, FOXO1, FSD1, FSTL1, FUBP1, GAL3ST4, GALNT6, GDF11, GKAP1, GLCE, GOLPH3L, GP5, GPC2, GPER1, GPHN, GPLD1, GPR155, GPRASP1, GRPEL2, HIVEP2, HOOK1, HS6ST1, HTR3A, ICOS, ICOSLG, ID3, IGFBP2, IL6ST, IL7R, ING1, IQCB1, IRAK2, IRF4, IRS1, ITGA6, ITM2C, JARID2, JCHAIN, JUP, KAT2A, KCNH2, KCNQ5, KCTD1, KDM5B, KIAA1549, KIAA1671, KLHL13, KLHL3, KNL1, LARGE2, LDLRAP1, LEF1, LEFTY1, LEMD3, LGALS12, LIPE, LMO7, LTBP3, MALT1, MAP3K4, MAST4, MCEE, MDN1, MET, METAP1, MEX3C, MGAT3, MGAT4A, MRPS6, MRTFB, MRTO4, MTA1, MTA3, MTHFD1L, MTMR8, MTR, MTRR, MVB12B, MYC, MYEF2, MYOM1, MYZAP, MZB1, NAA16, NAA25, NBEA, NDC1, NDFIP2, NEMP1, NOG, NPR2, NREP, NRIP1, NT5C, NUP210, OAT, OCA2, ODAD1, ORMDL3, PAG1, PAICS, PAIP2B, PAOX, PASK, PATJ, PCMTD2, PCNX2, PCP2, PDCD4, PDE7A, PDE9A, PDIA4, PDS5A, PECAM1, PFN2, PHGDH, PIAS2, PIK3IP1, PIP5K1B, PITPNM2, PIWIL1, PKP2, PLEKHA6, PLEKHB1, PLEKHG1, PLXNB1, PMEPA1, POU2AF1, PPAT, PRDM11, PRLR, PRPF40B, PRRT1, PSD, PTCD3, PTGER4, PTPRM, PVRIG, RARG, RASAL1, RASGRF2, RASL11B, RBMX, RCAN3, RCN1, RCN3, REPS1, RETREG1, RFX7, RFX8, RGMB, RHBDL3, RHOH, RIC3, RIPK4, RPH3AL, RPIA, RRAGB, RRS1, RSAD1, S1PR1, SATB1, SCMH1, SCML2, SEMA4B, SESN1, SETD4, SFI1, SFMBT1, SFRP5, SHF, SHISA8, SIAE, SINHCAF, SIRT1, SIRT4, SLAIN1, SLC16A7, SLC22A23, SLC30A7, SLC35F2, SLC35G1, SLC39A14, SLC5A3, SLC6A8, SLC7A6, SLC7A8, SMAD1, SORBS1, SOX4, SP140, SPDL1, SPEG, SPOCK2, SPTBN1, SRSF6, SSX2IP, ST6GAL1, STOX1, STX17, SUSD3, SYNGAP1, TAF4B, TANC1, TBXA2R, TCF3, TCF4, TCTN1, TES, TFAM, TFAP4, TGIF2, TIAM1, TIE1, TLK1, TMEM177, TMEM213, TMEM25, TMIGD2, TNFRSF13C, TNFRSF25, TNK1, TNPO2, TP53BP1, TP73, TRAF3, TRAF5, TREML2, TRIM44, TRIO, TRRAP, TSPAN13, TSPAN3, TSPYL2, TTC24, TTN, TXLNA, UBE2D2, URB1, USP6NL, UST, UTP25, VPS13A, WDR43, WDR90, WNK3, ZBTB12, ZBTB25, ZCCHC14, ZEB1, ZFYVE9, ZKSCAN7, ZNF329, ZNF362, ZNF45, ZNF512B, ZNF514, ZNF551, ZNF662, ZNF71, ZNF711, ZNF827, ZSCAN29
Column: 41514_2024_158_MOESM7_ESM.xlsx-MCC_score-Unnamed_14

Genes (41): BANK1, BCL7A, CBX5, CCNA2, CCT4, CD19, CD22, CD40, CD72, CD79A, CD79B, CXCR5, ERBB2, FCER2, FCRL2, FCRLA, GGA2, GRIA1, GRM4, HPS5, HVCN1, ITPR1, KDM4C, KLHL14, MYO19, NIBAN3, NOM1, PAX5, PHF10, PNOC, PPP2R2D, RHOBTB1, SAG, STARD9, STX1A, SWAP70, TCF12, VAV2, XKRX, ZDHHC21, ZNF318
Column: 41514_2024_158_MOESM7_ESM.xlsx-MCC_score-Unnamed_16

Genes (59): AKT3, BANK1, BCL11B, BTLA, CCL3, CCL5, CCND1, CCR2, CCR5, CCR7, CD19, CD22, CD244, CD28, CD40, CD72, CD79A, CD79B, CD80, CD8A, CDK2, CXCR5, EBF1, ERBB2, ESR1, FAS, FASLG, FCER2, FCRL2, FCRLA, FOXO1, GRIA1, GZMB, ICOSLG, IFNG, IL18, IL7R, IRF4, IRS1, ITGAL, ITGAX, ITPR1, KLRK1, LAG3, LEF1, MYC, NIBAN3, PAX5, PRF1, SIRT1, STX1A, SWAP70, TBX21, TCF3, TCF4, TIGIT, TNFRSF4, VAV2, ZEB1
Column: 41514_2024_158_MOESM7_ESM.xlsx-hubgenes-Unnamed_0

Genes (20): AKT3, BCL11B, CCND1, CCR7, CD28, CD79A, CD79B, EBF1, ERBB2, ESR1, FAS, FOXO1, IL7R, IRF4, LEF1, MYC, PAX5, PRF1, TCF3, ZEB1
Column: 41514_2024_158_MOESM7_ESM.xlsx-hubgenes-Unnamed_5

Genes (601): ABO, ACOT11, ACTN1, ACTN3, ACVR2A, ADAMTS10, ADAMTS17, ADAMTS6, ADARB1, ADGRG1, ADGRL1, AEBP1, AEN, AFF3, AHNAK, AIG1, AKAP1, AKR1C3, AKT3, ALDH5A1, ALDH8A1, ALDOC, ALG13, AMER1, AMIGO1, AMMECR1, AMPD3, AMT, AMZ1, ANAPC1, ANKRD35, ANO9, ANXA2, APOBEC3F, APOL1, APOL2, ARFGEF2, ARHGAP25, ARHGEF16, ARHGEF4, ARID1B, ARMCX1, ARMCX4, ASNS, ATF7IP2, ATP1B3, ATP2B4, ATP6V0E2, AUTS2, B3GALNT2, B4GALNT3, BANK1, BCL11A, BCL11B, BCL7A, BCL9, BCL9L, BCR, BHLHA15, BHLHE40, BLK, BLNK, BMP2, BNIP3, BTLA, BUB3, C2CD2, C2CD4C, C3AR1, CACNA1H, CALD1, CALHM2, CALY, CAMK2D, CAMK4, CAPN2, CARMIL2, CARMIL3, CASD1, CBX2, CBX5, CCDC14, CCDC149, CCDC77, CCL3, CCL5, CCNA2, CCND1, CCNJ, CCR2, CCR5, CCR7, CCT4, CD19, CD22, CD244, CD248, CD28, CD38, CD40, CD58, CD7, CD72, CD79A, CD79B, CD80, CD8A, CDC45, CDCA7L, CDH22, CDIP1, CDK18, CDK2, CDK5R1, CDON, CDYL2, CGNL1, CGREF1, CHD3, CHD6, CHSY3, CLCF1, CLDN12, CLEC12A, CLEC4A, CLEC4E, CLHC1, CLIC5, CMA1, CMYA5, CNKSR1, CNN3, COL9A3, COPG1, CORIN, CPSF3, CRAT, CSF1, CSPG5, CST7, CTC1, CTSA, CTSC, CUL7, CX3CR1, CXCR5, CXXC5, DBN1, DCBLD2, DDAH2, DDIT3, DENND2D, DGKA, DHRS4L2, DHRS9, DNAH7, DNAI3, DNM3, DNMT3A, DNMT3B, DOCK1, EBF1, EDAR, EEA1, EEIG1, EHHADH, ELFN2, ELK4, ENO2, ENPP4, EPHX1, EPM2A, ERBB2, ESR1, EVA1C, EVPL, EXPH5, F2R, FAM234B, FAS, FASLG, FBXO34, FCER2, FCHSD2, FCMR, FCRL2, FCRLA, FGFBP2, FLOT1, FMNL3, FOXO1, FRMD4B, FRMPD3, FSD1, FSTL1, FUBP1, FUCA1, GAB3, GABRA5, GADD45B, GAL3ST4, GALNT3, GALNT6, GCLM, GDE1, GDF11, GFI1, GGA2, GKAP1, GLCE, GLIPR1, GOLPH3L, GP5, GPC2, GPER1, GPHN, GPLD1, GPR153, GPR155, GPRASP1, GPRC5B, GRIA1, GRM4, GRPEL2, GSDMD, GZMB, GZMH, HCST, HEXB, HIVEP2, HMGCL, HOOK1, HPS5, HPSE, HS6ST1, HTR3A, HVCN1, ICOS, ICOSLG, ID2, ID3, IFNG, IGFBP2, IL12RB1, IL18, IL6ST, IL7R, ING1, IQCB1, IRAK2, IRF4, IRS1, ITGA6, ITGAL, ITGAX, ITM2C, ITPR1, JAKMIP1, JAKMIP2, JARID2, JCHAIN, JUP, KAT2A, KCNAB2, KCNH2, KCNQ5, KCTD1, KCTD17, KDM4C, KDM5B, KIAA1549, KIAA1671, KLHL13, KLHL14, KLHL3, KLRD1, KLRG1, KLRK1, KNL1, LAG3, LANCL3, LARGE2, LDLRAP1, LEF1, LEFTY1, LEMD3, LGALS1, LGALS12, LGALS3, LIPE, LLGL2, LMO7, LTBP3, MAF, MALT1, MAMLD1, MAP3K4, MAP3K6, MAPT, MAST4, MATK, MCEE, MCOLN2, MDN1, MET, METAP1, MEX3C, MGAT3, MGAT4A, MICAL2, MRPS6, MRTFB, MRTO4, MTA1, MTA3, MTHFD1L, MTMR8, MTR, MTRR, MVB12B, MYC, MYEF2, MYO19, MYOM1, MYRF, MYZAP, MZB1, NAA16, NAA25, NAAA, NAGLU, NAPRT, NBEA, NCR3LG1, NDC1, NDFIP2, NEMP1, NIBAN3, NKG7, NMUR1, NOG, NOM1, NPEPL1, NPR2, NRBP2, NREP, NRIP1, NT5C, NTN4, NTNG2, NUDT18, NUP210, OAT, OCA2, ODAD1, ORMDL3, OSGIN1, OSR2, PAG1, PAICS, PAIP2B, PAOX, PARP3, PASK, PATJ, PAX5, PCMTD2, PCNX2, PCP2, PDCD4, PDE7A, PDE9A, PDIA4, PDS5A, PECAM1, PEG10, PFN2, PGM5, PHF10, PHGDH, PIAS2, PIK3IP1, PIK3R3, PIP5K1B, PITPNM2, PIWIL1, PKP2, PLEKHA5, PLEKHA6, PLEKHB1, PLEKHG1, PLXNB1, PMEPA1, PNOC, PNP, POLD4, POU2AF1, PPAT, PPP2R2B, PPP2R2D, PRDM1, PRDM11, PRELID1, PRF1, PRLR, PRPF40B, PRRT1, PSD, PSMD13, PSMD7, PTCD3, PTGER4, PTPN22, PTPRM, PUDP, PVRIG, PYCARD, RARG, RASAL1, RASGRF2, RASL11B, RBMX, RCAN3, RCN1, RCN3, REPS1, RETREG1, RFX7, RFX8, RGMB, RGS3, RGS9, RHBDL3, RHOBTB1, RHOC, RHOH, RHOU, RIC3, RIPK3, RIPK4, RPH3AL, RPIA, RRAGB, RRS1, RSAD1, S100A10, S100A4, S1PR1, SAG, SATB1, SCMH1, SCML2, SDHB, SEMA3G, SEMA4B, SERPINA1, SERPINB9, SESN1, SETD4, SFI1, SFMBT1, SFRP5, SFXN3, SGCB, SGCE, SGSH, SH2D2A, SH3RF2, SHF, SHISA8, SIAE, SINHCAF, SIRT1, SIRT4, SLAIN1, SLAMF6, SLAMF7, SLC16A7, SLC22A23, SLC30A7, SLC35F2, SLC35G1, SLC39A14, SLC5A3, SLC66A3, SLC6A8, SLC7A6, SLC7A8, SLCO3A1, SMAD1, SMIM3, SNTB1, SOCS2, SORBS1, SOX4, SP140, SPDL1, SPEG, SPOCK2, SPTBN1, SPTBN4, SQOR, SRSF6, SSX2IP, ST6GAL1, ST8SIA1, STARD9, STOM, STOX1, STX17, STX1A, SUSD3, SWAP70, SYNGAP1, SYT11, SYTL2, TAF4B, TANC1, TBX21, TBXA2R, TCF12, TCF3, TCF4, TCTA, TCTN1, TES, TFAM, TFAP4, TGIF2, TIAM1, TIE1, TIGIT, TIMP1, TLK1, TMC7, TMEM106A, TMEM177, TMEM213, TMEM25, TMIGD2, TNFRSF13C, TNFRSF1B, TNFRSF25, TNFRSF4, TNFRSF8, TNK1, TNPO2, TP53BP1, TP73, TPM4, TPST2, TRAF1, TRAF3, TRAF5, TREML2, TRIM44, TRIO, TRRAP, TSPAN13, TSPAN17, TSPAN2, TSPAN3, TSPAN32, TSPYL2, TTC24, TTN, TXLNA, UBE2D2, URB1, USP28, USP6NL, UST, UTP25, VAV2, VPS13A, WDR43, WDR90, WNK3, XKRX, ZBP1, ZBTB12, ZBTB25, ZCCHC14, ZDHHC21, ZEB1, ZEB2, ZFYVE28, ZFYVE9, ZKSCAN7, ZNF318, ZNF329, ZNF362, ZNF45, ZNF512B, ZNF514, ZNF551, ZNF662, ZNF71, ZNF711, ZNF827, ZSCAN29
Column: 41514_2024_158_MOESM7_ESM.xlsx-hubgenes-Unnamed_10

Paper: PMC11189941 (part 2 of 2)
